Paper: PMC10777728
Gene lists read by software from the paper's tables and supplementary files (Rummagene). Names were converted to human gene symbols, whatever the organism studied; row order is not kept.

Column: fimmu-14-1304529.nxml--Official_symbols_of_the_30_hub_genes
Caption: of SPP1 (P=0.012) and CCL2 (P<0.001) was significantly decreased in si TNFAIP6 CM ( **Table 2**)  Label-free quantification of the differentially secreted cytokines between si NC and si TNFAIP6 A549 cellsGPICXCL5MIFSPP1*CXCL1CSF1TGFB2CCL2***
Genes (30): ALPL, C4BPA, CFP, CYP27A1, DPEP2, FOSL2, GPX3, ITGA5, ITPRIP, KIAA0825, MBOAT2, MCTP1, MXD1, NAMPT, NCF1, P2RY13, PCSK5, PLAUR, PRAM1, RELL1, RGS2, RIGI, RNF175, SCARF1, SLC2A14, SOD2, TLR2, TLR6, TMEM130, TNFAIP6

Column: fimmu-14-1304529.nxml--Cytokines
Genes (6): CSF1, CXCL1, CXCL5, GPI, MIF, TGFB2

Column: Table_3.docx-0-DEGs
Caption: listed in Table 1 . The results of other PFS-associated DEGs were shown in **Supplementary Table 3**  Click here for additional data file
Genes (193): ACSL4, ADAMTS15, ADAMTS8, ADCY9, ADGRF4, AGER, ANO6, AQP4, ATP13A4, BIRC3, BTNL9, C11orf21, C1orf116, CASP12, CCL13, CCL20, CCR2, CD101, CD109, CD1C, CD40LG, CD5, CD74, CDCA3, CDKL2, CENPM, CLEC10A, CLMP, COL5A1, COL5A2, CP, CPA3, CRIM1, CRTAC1, CSGALNACT1, CTSG, CX3CL1, CX3CR1, CYP4F22, DCBLD2, DLG2, DMBT1, DNASE1L3, DSEL, EFNB2, ENTREP1, FAT3, FCER1A, FHL2, FLT1, FOSL1, FOXG1, FRMD6, FRRS1, FSTL1, FUCA1, GALNT4, GATA1, GCSAML, GFPT2, GFRA2, GGTLC1, GLI2, GLRX, GNB4, GPRIN3, GSDME, H2AC20, HAS2, HAS3, HIF1A, HLA-DMA, HLA-DMB, HLA-DPA1, HLA-DPB1, HLA-DQB1, HLA-DQB2, HLA-DRA, HLA-DRB1, HLA-DRB5, HPGDS, HRH1, HSD17B6, HYCC1, IL1A, INHBA, INMT, IRF4, IRX6, ITGAV, ITGB1, JPH4, KCNA3, KLF10, KLF4, KLHDC7A, KLHL4, LAMC2, LATS2, LDLRAD2, LOX, MAP3K20, MEDAG, MFAP4, MN1, MRO, MS4A2, MYH15, MYO1E, NABP1, NAPSA, NCEH1, NEDD4, NFIX, NID1, NID2, NOTCH2NLA, NPAS2, NRGN, NT5C1B, NTRK1, OLFM1, P2RX1, PADI6, PAPPA, PCDH7, PHLDB2, PIGR, PLD4, PLN, PLXNA4, PMEPA1, POSTN, PRELP, PROS1, PXDN, RAB27B, RAB44, RAI2, RASAL2, RCAN2, RELN, RHEX, RRAD, RSPO3, RTN1, SAMD9, SCN2B, SCN4B, SELENOP, SEMA3C, SERPINA3, SERPIND1, SERPINE1, SFTPC, SFTPD, SH3TC2, SIGLEC6, SLC15A2, SLC18A2, SLC26A2, SLC47A1, SLC60A1, SNAI2, SNX30, SORCS2, SP110, SPC24, STING1, SYT16, TESPA1, THSD7A, TICAM2, TMEM52, TMEM64, TMPRSS2, TNFSF13, TPSAB1, TPSB2, TPSD1, TREML1, TRHDE, TROAP, TTC9, TVP23A, UBE2S, VAX1, VCAN, VEGFD, VGLL3, XCR1, ZC3H12C, ZNF737
